Paper: PMC10591062
Gene lists read by software from the paper's tables and supplementary files (Rummagene). Names were converted to human gene symbols, whatever the organism studied; row order is not kept.

Column: mmc10.xlsx-Sheet1-Table_S11_Gene-list_of_differentially_expressed_metabolic_genes_related_to_Figure_3I
Caption: that were downregulated in the NAC samples showed an inverse trend (Figures 3I and **Table S11**)  Table S11. Gene-list of differentially expressed metabolic genes, related to Figure 3I
Genes (106): HAO1, B3GNT3, CITED2, ELOVL1, CYP27C1, GPLD1, ENO1, TIMM8B, COX6B2, HMGCLL1, NDUFS6, FMO2, DMGDH, EPHA2, ADCY3, NDUFS5, ETFB, FAHD1, SDC1, GSTM5, P4HA1, UPB1, GPC3, HK2, SULT2B1, TGFA, ENO2, B3GALT2, MVD, PLOD2, NDST2, LDHA, CDA, ABCA8, PDE2A, PGK1, AQP7, NAGS, PDE3B, DBH, ANGPTL4, SLC23A2, MGAT4C, ABCA6, SOAT2, B4GALT4, XDH, MSMO1, PLCB3, GPAM, PLAAT3, GSTP1, IGFBP3, PDE3A, CHAC1, EBP, EFNA3, EGLN3, AASS, PFKFB4, TGFBI, AK4, AGRN, LYPLA2, BHMT2, F10, ESR1, MERTK, NT5C1A, CDO1, ERO1A, ASPA, NTHL1, PLOD1, ATOH8, DGKE, PDE1C, ISG20, ALDH3B1, GUK1, ALDH1A1, GALNT13, PDK4, PGM2L1, HS3ST2, ALPP, ACACB, TPI1, MAN1A1, ABCA9, BIK, NT5C, SLC16A3, NDUFC2, PFKP, ECI1, ACSL6, GSTM2, CYP7B1, GFUS, KL, PPFIA4, SRD5A3, ATP5MF, SPINT2, S100A10
